Paper: PMC11346282
Gene lists read by software from the paper's tables and supplementary files (Rummagene). Names were converted to human gene symbols, whatever the organism studied; row order is not kept.

Column: 13024_2024_Article_746.nxml-Table_1-Target
Genes (19): REEP5 SEC16A RTN3 RTN4 BNIP3 DRD2 FIS1 MFN1 REEP2 OPA1 DRD1 DLG4 WDR45 TH NMNAT3 ATL3 HOMER1 SEC31A TOMM20

Column: 13024_2024_Article_746.nxml-Table_3-Processes
Genes (18): SLC6A3 DRD2 SEC31A NMNAT3 REEP2 ATL3 DRD1 BNIP3 OPA1 RTN4 BSN HOMER1 REEP5 MFN1 SYT1 MAP1LC3A FIS1 SYN1
